Paper: PMC3886658
Gene lists read by software from the paper's tables and supplementary files (Rummagene). Names were converted to human gene symbols, whatever the organism studied; row order is not kept.

Column: 190.nxml--Primer
Caption: with a SYBR PCR Master Mix kit (Applied Biosystems) and primers (sequences listed in **Table 1**)  Sequence of the oligonucleotides used for real time PCRHSLATGLβ3-ARGAPDHCD 36LPLaP2Adiponectin
Genes (5): FABP4, GAPDH, LIPE, LPL, PNPLA2
